Paper: PMC7993685
Gene lists read by software from the paper's tables and supplementary files (Rummagene). Names were converted to human gene symbols, whatever the organism studied; row order is not kept.

Column: aging-13-202288-s005.xlsx-Para_Myeloid_cluster-Unnamed_1
Caption: 8 in Tumor, we simply combined the marker genes for all associated subclusters [12] (**Additional File 4**)
Genes (20): S100A9 NAMPT CLEC4E CD55 LYZ IL1B EREG SLC25A37 SLC11A1 TREM1 SAMSN1 THBS1 VCAN TIMP1 APOBEC3A CXCL2 S100A12 AREG FCN1 S100A8

Column: aging-13-202288-s005.xlsx-Para_Myeloid_cluster-Unnamed_2
Caption: 8 in Tumor, we simply combined the marker genes for all associated subclusters [12] (**Additional File 4**)
Genes (12): VCAN TXNIP S100A8 S100A6 MNDA S100A4 FCN1 CSTA CFP S100A12 S100A9 LYZ

Column: aging-13-202288-s005.xlsx-Para_Myeloid_cluster-Unnamed_3
Caption: 8 in Tumor, we simply combined the marker genes for all associated subclusters [12] (**Additional File 4**)
Genes (23): IFITM3 AIF1 COTL1 CD52 ARL4A CALHM6 FCGR3A IFITM2 APOBEC3A SERPINA1 LST1 STXBP2 RIPOR2 RHOC LYST LILRB2 FCN1 MTSS1 CNIH4 BCL2A1 CFD S100A4 CDKN1C

Column: aging-13-202288-s005.xlsx-Para_Myeloid_cluster-Unnamed_4
Caption: 8 in Tumor, we simply combined the marker genes for all associated subclusters [12] (**Additional File 4**)
Genes (9): CCL4 C1QB C1QA CCL3 MSR1 IER3 C1QC CCL3L3 SGK1

Column: aging-13-202288-s005.xlsx-Para_Myeloid_cluster-Unnamed_5
Caption: 8 in Tumor, we simply combined the marker genes for all associated subclusters [12] (**Additional File 4**)
Genes (16): HSPA6 DNAJB1 HSPB1 C1QC HSPA1A APOE SPP1 SLPI RGS16 APOC1 PCLAF HAMP C1QB TUBA1B TREM2 HSPA1B

Column: aging-13-202288-s005.xlsx-Para_Myeloid_cluster-Unnamed_6
Caption: 8 in Tumor, we simply combined the marker genes for all associated subclusters [12] (**Additional File 4**)
Genes (49): APOC1 MGST3 CD9 GPNMB APOE CHIT1 FTL FTH1 LGALS3 MMP9 FABP5 CFD ANXA2 ASAH1 CAPG FABP3 CSTB CYP27A1 HEXB ATP6V1F CD59 LIPA SAA1 NUPR1 FDX1 ATOX1 CTSD CD68 CTSK GDF15 PLA2G7 IFI6 RARRES1 CYB561A3 BRI3 PLD3 CD63 HLA-DMB NPL MGLL MARCO CCL18 IFI27 SLPI GM2A GPX4 CHCHD6 ACP5 CHI3L1

Column: aging-13-202288-s005.xlsx-Para_Myeloid_cluster-Unnamed_7
Caption: 8 in Tumor, we simply combined the marker genes for all associated subclusters [12] (**Additional File 4**)
Genes (5): CD1E COXFA4L3 FCER1A IGLL5 CD1C

Column: aging-13-202288-s005.xlsx-Para_Myeloid_cluster-Unnamed_8
Caption: 8 in Tumor, we simply combined the marker genes for all associated subclusters [12] (**Additional File 4**)
Genes (15): DNASE1L3 C1orf54 LGALS2 HLA-DPB1 CLEC9A VMO1 BIRC3 CST7 HLA-DPA1 TACSTD2 CPNE3 CPVL SNX3 IDO1 DUSP4

Column: aging-13-202288-s005.xlsx-Para_Myeloid_cluster-Unnamed_9
Caption: 8 in Tumor, we simply combined the marker genes for all associated subclusters [12] (**Additional File 4**)
Genes (65): APP GPR183 UGCG MAP1A CXCR3 TPM2 SIDT1 LPIN1 LILRA4 OPN3 P2RY14 NR3C1 SEL1L3 ITM2C PLD4 IRF7 N4BP2L1 PTCRA JCHAIN RRBP1 SPIB CLIC3 IRF4 ZFAT CD2AP CLEC4C CCDC50 PLP2 SCT SEC61B FUT7 PTPRCAP RASD1 SMPD3 TNFRSF21 IL3RA TCL1A SLC15A4 C12orf75 PRMT9 PLAC8 EGLN3 DUSP5 SLC7A5 PTPRS TCF4 IRF8 CLN8 CXCR4 POLB RUBCN GZMB SERPINF1 SPCS1 COBLL1 DERL3 BCL11A TSPAN13 PPM1K GAS6 SELL LRRC26 PMEPA1 PPP1R14B INPP4A

Column: aging-13-202288-s005.xlsx-Para_Myeloid_cluster-Unnamed_10
Caption: 8 in Tumor, we simply combined the marker genes for all associated subclusters [12] (**Additional File 4**)
Genes (38): ALDOC DLL1 TCF7 RORA PBXIP1 XCL2 XCL1 RORC C20orf204 LIF CD96 PLAT CD52 KIT MFGE8 GPR171 IL4I1 SPRY1 IL2RG KLRB1 PRR5 CD69 ST3GAL1 KRT81 RNF19A KRT86 TNFRSF18 IL7R TNFRSF4 SPOCK2 TOX2 LTB CD2 AQP3 TMIGD2 TLE1 TNFSF11 TNFRSF25

Column: aging-13-202288-s005.xlsx-Tumor_Myeloid_cluster-classical_monocyte
Caption: 8 in Tumor, we simply combined the marker genes for all associated subclusters [12] (**Additional File 4**)
Genes (27): APOBEC3A AREG BCL2A1 CLEC12A LST1 CD55 S100A12 NFKBIA NAMPT CFP FCN1 CSTA CXCL2 S100A8 IFITM2 CFD EREG VCAN ARL4A THBS1 LILRA5 FPR2 SAMSN1 CD52 LYZ TIMP1 S100A9

Column: aging-13-202288-s005.xlsx-Tumor_Myeloid_cluster-proliferation
Caption: 8 in Tumor, we simply combined the marker genes for all associated subclusters [12] (**Additional File 4**)
Genes (22): H2AZ1 NUSAP1 CENPF TYMS TOP2A STMN1 BIRC5 PCLAF PTTG1 TUBB CDK1 HMGN2 HMGB2 H4C3 UBE2C TUBA1B TK1 MKI67 RRM2 SMC4 CKS1B HMGB1

Column: aging-13-202288-s005.xlsx-Tumor_Myeloid_cluster-Unnamed_4
Caption: 8 in Tumor, we simply combined the marker genes for all associated subclusters [12] (**Additional File 4**)
Genes (6): FOLR2 CXCL9 CTSB LGMN RNASE1 SELENOP

Column: aging-13-202288-s005.xlsx-Tumor_Myeloid_cluster-Unnamed_5
Caption: 8 in Tumor, we simply combined the marker genes for all associated subclusters [12] (**Additional File 4**)
Genes (9): HSPB1 KLF2 DUSP2 JUNB OLR1 GPR183 DNAJB1 INSIG1 CCL3L1

Column: aging-13-202288-s005.xlsx-Tumor_Myeloid_cluster-Unnamed_6
Caption: 8 in Tumor, we simply combined the marker genes for all associated subclusters [12] (**Additional File 4**)
Genes (9): APOC1 SCGB2A1 PTGDS SCGB3A1 AGR2 TFF3 WFDC2 APOE DEFB1

Column: aging-13-202288-s005.xlsx-Tumor_Myeloid_cluster-Unnamed_8
Caption: 8 in Tumor, we simply combined the marker genes for all associated subclusters [12] (**Additional File 4**)
Genes (18): SOD2 ADM S100A10 CXCL8 HK2 FTH1 IGLL5 SLAMF9 MT1F CTSL CSTB HILPDA RALA NUPR1 BNIP3 PLIN2 SLC2A1 VIM

Column: aging-13-202288-s005.xlsx-Tumor_Myeloid_cluster-Unnamed_9
Caption: 8 in Tumor, we simply combined the marker genes for all associated subclusters [12] (**Additional File 4**)
Genes (29): CFD MGST1 CSTB SPARC FDX1 GPX4 CHIT1 RARRES1 APOC1 PLA2G7 ACP5 TSC22D1 CTSK CD52 GDF15 LIPA CYB561A3 CYP27A1 LGALS3 CCL18 HEXB GPNMB RGCC ISCU MARCO FTH1 CHI3L1 FTL NUPR1

Column: aging-13-202288-s005.xlsx-Tumor_Myeloid_cluster-cDC2
Caption: 8 in Tumor, we simply combined the marker genes for all associated subclusters [12] (**Additional File 4**)
Genes (6): CD1C FCER1A CD1A CLEC10A CD1E PLAC8

Column: aging-13-202288-s005.xlsx-Tumor_Myeloid_cluster-cDC1
Caption: 8 in Tumor, we simply combined the marker genes for all associated subclusters [12] (**Additional File 4**)
Genes (16): IRF8 CCR7 DUSP4 HLA-DOB CPNE3 LAMP3 HLA-DPB1 DNASE1L3 CST7 BASP1 LSP1 IDO1 BIRC3 CCL22 CLEC9A LGALS2

Column: aging-13-202288-s005.xlsx-Tumor_Myeloid_cluster-pDC
Caption: 8 in Tumor, we simply combined the marker genes for all associated subclusters [12] (**Additional File 4**)
Genes (46): IRF7 LAMP5 ITM2C SCT PTPRCAP GZMB DERL3 TCF4 DUSP5 CCDC50 SMPD3 PLAC8 ZFAT PLD4 CLIC3 MZB1 ERN1 C12orf75 IRF8 BCL11A DNASE1L3 PPP1R14A OFD1 UGCG NIBAN3 SPIB SEC61B SERPINF1 LILRA4 IL3RA TCL1A PTCRA TSPAN13 SELL SUSD1 RASD1 PPP1R14B IRF4 APP LRRC26 TPM2 CLEC4C CXCR3 LTB JCHAIN PTPRS

Column: aging-13-202288-s005.xlsx-Tumor_Myeloid_cluster-mast
Caption: 8 in Tumor, we simply combined the marker genes for all associated subclusters [12] (**Additional File 4**)
Genes (29): LMNA CLU SRGN KIT ITM2A TPSAB1 CPA3 CD44 HPGDS NSMCE1 CD69 IL33R SLC45A3 MAOB ACSL4 SAMSN1 VWA5A AREG BIRC3 HDC LAPTM4A LTC4S HPGD GATA2 SLC18A2 RGS13 LAT B4GALT5 CD9

Column: aging-13-202288-s005.xlsx-Para_Lymphoid_cluster-CD4_T
Caption: 8 in Tumor, we simply combined the marker genes for all associated subclusters [12] (**Additional File 4**)
Genes (5): SELL CCR7 GPR183 IL7R KLF2

Column: aging-13-202288-s005.xlsx-Para_Lymphoid_cluster-Treg
Caption: 8 in Tumor, we simply combined the marker genes for all associated subclusters [12] (**Additional File 4**)
Genes (22): DUSP4 TNFRSF9 RTKN2 CD27 TBC1D4 TNFRSF4 PMAIP1 BIRC3 LAIR2 SAT1 TNFRSF18 BATF SPOCK2 FOXP3 GLRX GADD45A CORO1B TIGIT LTB CTLA4 IL2RA ICOS

Column: aging-13-202288-s005.xlsx-Para_Lymphoid_cluster-prolifaration
Caption: 8 in Tumor, we simply combined the marker genes for all associated subclusters [12] (**Additional File 4**)
Genes (36): H2AC17 RRM2 H1-5 PRC1 TUBB NUSAP1 CCNB2 ZWINT TK1 UBE2C HMGB1 SPC25 CKS1B HMGB2 STMN1 CCNA2 DLGAP5 KNL1 SMC2 CDKN3 GTSE1 MKI67 TYMS H2AZ1 CENPE CENPF TOP2A CENPM AURKB BIRC5 CDK1 MAD2L1 TUBA1B TPX2 ASPM PCLAF

Column: aging-13-202288-s005.xlsx-Para_Lymphoid_cluster-CD8_T
Caption: 8 in Tumor, we simply combined the marker genes for all associated subclusters [12] (**Additional File 4**)
Genes (6): HLA-DRA CD8A HLA-DPB1 GZMH HLA-DRB1 CD8B

Column: aging-13-202288-s005.xlsx-Para_Lymphoid_cluster-Unnamed_6
Caption: 8 in Tumor, we simply combined the marker genes for all associated subclusters [12] (**Additional File 4**)
Genes (7): RGS1 CD3D CD3G TIGIT CTLA4 CD8A ENTPD1

Column: aging-13-202288-s005.xlsx-Para_Lymphoid_cluster-NKT
Caption: 8 in Tumor, we simply combined the marker genes for all associated subclusters [12] (**Additional File 4**)
Genes (10): KLRG1 FGFBP2 SPON2 PRF1 KLRF1 KLF2 PLEK GZMH PLAC8 FCGR3A

Column: aging-13-202288-s005.xlsx-Para_Lymphoid_cluster-NK
Caption: 8 in Tumor, we simply combined the marker genes for all associated subclusters [12] (**Additional File 4**)
Genes (8): KLRC1 ZNF683 TYROBP CMC1 KRT81 GNLY KRT86 IGFBP2

Column: aging-13-202288-s005.xlsx-Para_Lymphoid_cluster-Unnamed_9
Caption: 8 in Tumor, we simply combined the marker genes for all associated subclusters [12] (**Additional File 4**)
Genes (11): TYROBP AREG CD83 CMC1 KLRD1 NKG7 CCL3 XCL1 GNLY REL GZMB

Column: aging-13-202288-s005.xlsx-Para_Lymphoid_cluster-Unnamed_10
Caption: 8 in Tumor, we simply combined the marker genes for all associated subclusters [12] (**Additional File 4**)
Genes (5): KLRB1 TNFRSF18 BCL2L11 TMIGD2 GZMA

Column: aging-13-202288-s005.xlsx-Tumor_Lymphoid_cluster-Unnamed_2
Caption: 8 in Tumor, we simply combined the marker genes for all associated subclusters [12] (**Additional File 4**)
Genes (7): LEF1 JUNB KLF2 IL7R GPR183 CCR7 SELL

Column: aging-13-202288-s005.xlsx-Tumor_Lymphoid_cluster-Unnamed_3
Caption: 8 in Tumor, we simply combined the marker genes for all associated subclusters [12] (**Additional File 4**)
Genes (11): KLRB1 GPR183 CREM SPOCK2 LEPROTL1 CCL20 CCR6 RORA CD40LG CCR7 IL7R

Column: aging-13-202288-s005.xlsx-Tumor_Lymphoid_cluster-Treg
Caption: 8 in Tumor, we simply combined the marker genes for all associated subclusters [12] (**Additional File 4**)
Genes (6): TNFRSF4 TNFRSF18 BIRC3 IL2RA BATF LTB

Column: aging-13-202288-s005.xlsx-Tumor_Lymphoid_cluster-prolifaration
Caption: 8 in Tumor, we simply combined the marker genes for all associated subclusters [12] (**Additional File 4**)
Genes (24): ZWINT BIRC5 H1-5 PCLAF TYMS STMN1 CDK1 TOP2A NUSAP1 CKS1B ASPM CENPF UBE2C RRM2 SMC2 TUBA1B MKI67 TPX2 MAD2L1 TK1 AURKB TUBB CENPM CDKN3

Column: aging-13-202288-s005.xlsx-Tumor_Lymphoid_cluster-CD8_T
Caption: 8 in Tumor, we simply combined the marker genes for all associated subclusters [12] (**Additional File 4**)
Genes (5): CCL3 GZMB LAG3 KRT86 RGS2

Column: aging-13-202288-s005.xlsx-Tumor_Lymphoid_cluster-Unnamed_7
Caption: 8 in Tumor, we simply combined the marker genes for all associated subclusters [12] (**Additional File 4**)
Genes (17): HERPUD1 PPP1CB SYTL3 CXCR4 NR4A2 FTH1 CCL4 EPAS1 PFKFB3 DUSP5 FAM177A1 KLRB1 ZNF331 CREM CD69 TNFSF9 XCL1

Column: aging-13-202288-s005.xlsx-Tumor_Lymphoid_cluster-NKT
Caption: 8 in Tumor, we simply combined the marker genes for all associated subclusters [12] (**Additional File 4**)
Genes (11): PLAC8 S1PR5 KLF2 KLRD1 KLRG1 SPON2 KLRF1 FGFBP2 GNLY FCGR3A PLEK

Column: aging-13-202288-s005.xlsx-Tumor_Lymphoid_cluster-ILC3
Caption: 8 in Tumor, we simply combined the marker genes for all associated subclusters [12] (**Additional File 4**)
Genes (8): STARD3NL LAT2 TMIGD2 NDFIP2 CTSW CD247 FCER1G TYROBP

Column: aging-13-202288-s002.xlsx-CD4_T_Tumor_vs_Para_DEGs-Additional_File_1_DEGs_of_tumor_vs_para_of_T_cell_types
Caption: neutrophil activation, while decreased lymphocyte differentiation and activation in tumor samples (Figure 6B and **Additional File 1**)
Genes (273): PSME2 UTRN GPBP1 IPCEF1 CCL4 PFN1 SRGN HLA-DRB1 CD82 RPSA2 RSRP1 SLC38A1 C12orf57 GZMB APOE S100A4 PDE4D SELL ATRX CLEC2D GOLGB1 ARID5B PDE3B DOK2 SRRM2 TMOD3 MT-ND4L RIPOR2 PPP1R15A EPB41 HP1BP3 ITSN2 WFDC2 CDV3 MDFIC REL RESF1 TYMP FYN RPS6 MGAT4A H4C3 CASP8 FRMD4B GPR183 DDX3X CANX GZMA DYNLL1 TLN1 RGS2 SYTL3 CCL3 SIRAL2 CYLD SC5D HSPA6 HLA-A EZR MRPL51 SLPI EML4 SRSF7 RPL17 CREM KLF3 HIF1A FNBP4 SFRP4 LEPROTL1 LSP1 MYBL1 CTSD XRN2 ARGLU1 MRPL18 IL7R BIRC2 RNF19A ZC3H7A LPIN2 EMB RPS10 CTSB TLK1 CCR6 HLA-DRA KMT2A FTL HSP90AA1 SPTBN1 STK4 FOXP1 AKAP13 LCP1 MZT2B CYCS SMAP2 CD63 NIBAN1 PPP2R5C ZFP36L2 MT-ND3 PTGER2 JUN CAPG RPS6KA3 KLRB1 DUSP1 ANKRD36 GPX1 PTGER4 KLF2 CHD1 CFAP97 PDE4B MAF PRKX PNRC1 CEMIP2 C1QB SPOCK2 HSPB1 SF3B1 FAM177A1 BCL2 PBXIP1 ITGB1 TMEM123 YPEL3 TAX1BP1 XRN1 PRMT9 SCGB2A1 DNAJA1 CCL5 PRDM1 RGS1 IQGAP2 RBL2 MBNL1 HSPE1 AP3M2 TCEA1 CDC42 DEDD2 CXCR3 CNOT6L UBB GPR171 TOB1 PHF3 SMCHD1 SCGB1D2 ARAP2 NKG7 LGALS1 TOP2B NFKB1 PTPRC CD52 DDX39B CTSL NUCLEOLIN FNBP1 ELF1 CDKN1B LBR GAPDH WNK1 BCLAF1 IGLL5 PTPN6 BST2 MT2A RGCC RORA PIK3R1 CST3 GLIPR1 HSPA1B PDCD4 DNAJB1 SYNE2 MBP TPI1 CD28 TTC3 ANKRD11 SLFN5 SARAF AIF1 SPP1 SEC14L1 PTPRCAP YWHAZ BLTP1 EIF3A USP47 HLA-DPA1 PRRC2C TNFAIP3 CEP350 IVNS1ABP PARP8 DOCK10 SKIL TXNIP CCNL1 AHNAK HSPA8 ETS1 ANKRD36C H1-3 NFKBIZ RPS26 MATR3 ZBTB38 TYROBP ITGA4 G3BP2 SYNRG STAT4 STK17B HSPA1A IFI27 PABPC1 HLA-DPB1 TRAF3IP3 TUBA1B FKBP5 NPC2 GSPT1 RNF125 CAST CISH VPS13C APOC1 EVI2B TMF1 CD74 NR3C1 FAM107B SAMSN1 NFE2L2 PPP1CB PRKDC TNRC6B UBC ANXA2 HLA-B CHD3 RSRC2 C1QA JAK1 GPRIN3 H1-10 PAK2 PCM1 LY6E IFI16 ATF7IP APOBEC3G ZC3HAV1 ISG15 DDX17 DDX5 SET CKLF NAP1L4 PPP4R3A TUT4 PFKFB3

Column: aging-13-202288-s002.xlsx-Treg_Tumor_vs_Para_DEGs-gene
Caption: neutrophil activation, while decreased lymphocyte differentiation and activation in tumor samples (Figure 6B and **Additional File 1**)
Genes (435): CHD1 APOC1 CCR4 PTPN6 FCER1G DDX39B CDV3 SF3B1 FGL2 STAM KAT6A RAB11FIP1 CTSC ATP11B DUSP16 FNBP1 ENO1 NDUFS8 GATA3 CAPZA1 SYNGR2 PTPN22 TNFRSF9 RASGRP1 DNAJA1 SMCHD1 CD55 SELENOH LEPROTL1 METTL9 JAK1 ARHGAP5 POLR1D CCR6 ADAM12 ZFP36 MGAT1 ITGA4 YY1 DOCK10 SEC63 ALOX5AP PDE4B EPS15 PCBD1 MT2A PCSK7 MSL2 PDE7A TMF1 FRMD4B HSPA1B RASA2 ARID5A EIF4B ARPP19 SYTL3 NFKB1 GPX4 NIBAN1 TANK PTPRA SCGB2A1 DEDD2 FBXW7 SPTBN1 MIER1 ZFP36L1 MORC3 UBC SRSF6 HSPD1 TPM3 DDX3X JMJD1C USP47 MACF1 H1-4 DIAPH1 PNPLA8 RNF181 CARD8 P2RY10 ANP32E CCNL1 JOSD1 PKM SPTY2D1 SET RSRP1 BLTP1 HLA-DQA2 MAST4 TLK1 CHD3 PAK2 MATR3 FOSL2 REL SETX TUBA1B VPS37B RCAN3 PTEN BPTF CCNI ROCK1 ARID4B PICALM RSBN1 MAP3K5 KAT2B PABPC1 RAB5A YWHAZ CEMIP2 CMTM6 RBM38 RAP1A FGFR1OP2 SC5D SRGN BTG3 MT-ND2 BCL2 GLRX TOP2B ARAP2 EFHD2 MZT2B SEC11C ELF1 HACD1 RGS2 YPEL3 PRRC2B ERBIN CFLAR ZFAND5 STK17B SRSF5 SPN IGLL5 TNFRSF1B UBR5 MT1X STT3B NSD3 CSF1 PELI1 STK4 CD81 H1-3 CNOT6L DDX17 MRPS6 R3HDM2 ETS1 DUSP1 FTL GPR183 CST3 HNRNPR ZMYM2 PFKFB3 CTTNBP2NL LY6E SRRM2 TAX1BP1 RBM39 RBL2 SAMHD1 PNRC1 SLAMF1 PTP4A2 UGCG C1QA KDM5A LBR TAOK3 COA4 PIK3R1 PCBP2 SEC14L1 PPM1G CBFB AHSA1 STAT4 PARP8 RNF19A DNAJB1 FANK1 PSME2 H1-2 TGOLN2 SH3BGRL GNPTAB CD48 AHNAK CXCR3 TRIP12 EPC1 SMAP2 DNAJC3 ARGLU1 FYN SIRAL2 CCNG2 VAV3 RPS26 ID3 EPSTI1 C12orf57 HSP90AA1 ZNF331 MYH9 NFE2L2 PHF3 NCOA3 PHACTR2 IQGAP1 MBNL1 ZC2HC1A PPP4R3A CD38 GPR171 ANP32B MZB1 IL6ST CACYBP SKIC3 FNBP4 ENTPD1 ATF7IP GPRIN3 NAP1L4 DNAJA2 RHBDD2 CTSB GLIPR1 JUN ZC3HAV1 OGT EFCAB14 IFI16 ATRX WNK1 STAT3 HLA-B SLC38A1 TPM4 SLPI TUT4 ZNF292 HNRNPD NRIP1 SMC5 FOXO1 RESF1 ZBTB38 IL18R1 MYO5A NFKBIZ PDE4D DYNC1H1 GADD45A CEP55 TNKS2 EGR1 SFPQ GIMAP7 RBM5 NCK2 MRPL51 PIP4K2A KMT2C HSPA1A AFF1 BIRC3 CLDND1 UGP2 SNX9 ANTXR2 RAB9A SNRNP200 NKTR VPS13C ACSL4 RPSA2 PDCD4 CSGALNACT2 LAG3 HSPE1 IFITM1 CEP350 RHOB UBB ITM2A CBLB PPP2R5C HNRNPU CTLA4 PTPN1 GPBP1 AKIRIN2 SYAP1 LDHA MT-ND3 PHTF2 CYLD BIRC6 BCL11B IVNS1ABP TYMP ZC3H7A HSPA8 TUT7 CHN1 NUCLEOLIN H1-10 MDFIC EMB RNF145 HSPB1 PTPRC NPC2 ISCU IKZF2 PCM1 AKAP13 SKIL CD82 EML4 KIF20B SFRP4 HP1BP3 C14orf119 CDC42 LAYN RORA CHD2 EIF3A FYB1 ARL4C NR3C1 COL3A1 SRSF11 ATP6V1F APOE HSPA6 NAMPT CTSD RAB21 NAP1L1 XRN1 TGFB1 TCEA1 SYNRG PRDM1 RNF125 OSBPL8 CUL3 HMGB2 CD74 ARB2A STK39 MT-ND4L USP34 OSTF1 UBALD2 TSLIG1 C1QB BIRC2 UTRN CDK2AP2 HLA-DQB1 JUND RBPJ CYTIP ANKRD11 IL2RA ASH1L BDP1 PPP1CB RAB8B SUZ12 SLFN5 FNDC3B TNFRSF4 THRAP3 SARAF ZFP36L2 GLS GZMB TTC3 TNFAIP3 BACH1 SMARCA5 IL7R TPI1 CLEC2D OGA GSPT1 SAMSN1 ANKRD36C SPP1 SPAG9 KPNA4 SYNE2 S100A11 MALT1 PMAIP1 ARID5B HNRNPDL LCP1 ITGB1 TLN1 CREM GNG2 RHOH ITK HERC1 ICOS G3BP2 ETV7 BCLAF1 DDX24 IPCEF1 CHD4 SLC4A7 MTPN CAST CCNH FOXP1 RPS5

Column: aging-13-202288-s002.xlsx-CD8_T_Tumor_vs_Para_DEGs-gene
Caption: neutrophil activation, while decreased lymphocyte differentiation and activation in tumor samples (Figure 6B and **Additional File 1**)
Genes (409): CD9 OSBPL8 SPOCK2 CAPG ANKRD28 MT-ND2 RSRP1 IQGAP2 CEP350 PLPP1 PDE7A KLRG1 GLIPR1 TTC3 SETX KLF6 BIRC6 DNAJB1 SERTAD1 GZMB RSRC2 HTATSF1 ZEB2 CCDC167 MAP4 TPM4 CD7 SEC14L1 MALT1 UBE2F ANKRD35 PRRC2C MYL12A LYAR C12orf75 CCL3L1 UBC SAMHD1 GCC2 FTL MYLIP HSPD1 CCSER2 EFHD2 STK17B PHYKPL DNAJA1 BPTF STMN1 RB1CC1 JAK1 BCLAF1 N4BP2L2 SMC3 ANXA6 ADA ARHGAP15 PTP4A1 SLFN5 DDX39B CDC42 ANKRD44 PSAP SIRAL2 CORO1A TRIP12 TPST2 AOAH ASH1L SFRP4 REL CACYBP NUCB2 MIF SARAF PTPRC H3-3B IFNG SYNE2 PICALM ITK SRRM2 CEMIP2 RGS1 FNBP4 XRN1 HERC2 TNFRSF18 APOE PPP1R15A UTRN TXNIP SAMD3 TMF1 NIN DDX46 HELZ RAB3GAP1 CXCR4 ATM TPI1 UBB ATF3 SCAF11 AKNA PTP4A2 CYCS STK17A RBL2 MAPK1 SYNGR2 CSF1 SMC1A MZT2A STIM2 PRNP CYLD CKS2 SPRY1 SIRPG JUN NKG7 ARF6 AKAP13 HOPX EIF3A CCNL1 MZT2B PLAAT2 HLA-DQB1 NCOR1 PTPN6 DUSP1 MATK TUT4 CITED2 CCNH LAG3 GMFG TLN1 PDCD4 FCER1G NAP1L1 ACTB STAT4 CD27 HLA-B ACTG1 SYTL2 XRCC5 H1-4 MYCBP2 ZFP36L1 ZFP36L2 CD82 ADD3 GPR171 HSP90AA1 PHF3 HSPA6 RGS2 FRMD4B CKLF KLRB1 BST2 RIF1 SKIL SACM1L HSPH1 CARS1 ITGA1 CHD3 ANXA1 C1QB TNIP3 CDK2AP2 FYN DOCK2 IL2RB PDCD1 HLA-DQA1 LCP1 SMCHD1 LAIR2 HSPE1 EPS15 GYG1 SCGB2A1 CDKN2C GGA1 DIAPH1 RNF19A ARRDC3 HSPA8 HSPB1 URI1 CTSD GSPT1 GPR183 PELO SIT1 CXCR6 GZMA MACF1 IKZF1 SMAP2 CD81 PRRC2B PYHIN1 PPP1R2 DEDD2 SOCS3 CYTH4 NBL1 GNLY ATRX TBC1D4 SLK ID3 PHIP TMOD3 CTSA MT1X ASXL2 ID2 TOP2B IFNGR1 ANKRD36 CXCL13 SELENOK SUB1 ACTR3 HSP90AB1 EML4 PRKX XCL1 KLRC1 HP1BP3 SURF4 PRKDC JMJD1C TSPYL2 TCEA1 S100A10 BCAS2 JAML TSC22D1 SMG1 RHOC WNK1 ZFAND2A DDX17 ORMDL3 ATP2B1 ITGA4 YWHAZ SERPINH1 CNOT6L PRMT9 USP34 ILF3 FNBP1 BIRC2 LGALS1 SYTL3 KLRD1 HLA-DRB5 DYNC1H1 DNAJB4 NKTR TPR ABI3 TYMP CCL3 MYL12B FKBP5 HLA-DQA2 APOC1 GOLGB1 IL7R RPS6 ANP32B RPL14 HAVCR2 H1-10 PARP1 TNRC6B COTL1 GPX1 NIBAN1 JUNB IFITM1 C1QA UTS2 PAK2 RNF125 KLF13 PARP8 DOCK10 RESF1 BATF SMARCA5 VPS13C PLEKHF1 VPS13A ATP11B SLC4A7 OGA CAMK4 CTSW KRT86 SENP7 RHOB KMT2C APOBEC3H TGFB1 BAZ1A GPRIN3 CAPZA1 HNRNPU MBNL1 ANKRD36C SMARCA2 BTG2 ITM2C SETD2 CAB39 ARHGAP18 PTPRCAP HSPA1B MT-ND3 HERC1 CLIC3 PDE4B AHNAK TIGIT H1-3 IPCEF1 CTSB SH3KBP1 MT-ATP6 ETS1 NIPBL SAT1 IFITM2 N4BP2 PPP4R3A EMB SLC38A1 SAMD9 TC2N HSPA1A ATF7IP S100A4 RALGAPA1 ARGLU1 CD69 MTHFD2 RPS10 MAP3K8 PRF1 NUCLEOLIN SOCS1 CMIP PIK3R1 SFPQ GZMK DNMT1 EPB41 ANKRD11 SLC38A2 MYH9 IQGAP1 RPS26 MBP CD63 FASLG ARPC5 SYNE1 ROMO1 MT-CYB TRAT1 DYNLL1 SPP1 IFI16 PRDM1 MCL1 ARAP2 SF3B1 C12orf57 KDM5A FTH1 ITGAE CAST FAM3C ITGB1 PDE3B CST3 IVNS1ABP DEK MRPL18 ACP5 NPC2 CD44 PIP4K2A ZBTB38 RASA2 HNRNPD GLIPR2

Column: aging-13-202288-s002.xlsx-NK-like_Tumor_vs_Para_DEGs-gene
Caption: neutrophil activation, while decreased lymphocyte differentiation and activation in tumor samples (Figure 6B and **Additional File 1**)
Genes (287): KLF2 FABP5 SRRM2 DDX39B NPC2 STAT4 DNAJB1 ANKRD44 GPATCH8 CD38 JUN HLA-B DNMT1 HLA-DPA1 B3GNT7 ATRX TMIGD2 ITGA4 DEDD2 PRDX1 JUNB SACM1L HLA-DRA TLN1 MCTP2 EML4 DUSP4 TOP2B CNOT2 SETX CEMIP2 CD69 ARGLU1 GZMH HSPE1 RGS2 CYLD VAV3 G3BP2 ANKRD36 TNFRSF18 CST3 UBB DNAJB4 SRGAP3 CITED2 SIRAL2 SMCHD1 SLFN5 STRBP CCSER2 MDFIC DYNLT1 IGLL5 BIRC3 HP1BP3 CMC1 NEDD9 SPOCK2 SMARCE1 TNFAIP3 APOC1 ATF7IP GTF2I HSPA1B OXNAD1 HERPUD1 GBP5 BCLAF1 CTSB PSME2 HMGA1 MYH9 CTSW S100A4 SCGB1D2 HLA-DRB5 SCAF11 GPX1 RSRP1 SKIL GZMB ZNF217 ARAP2 GPR171 ANKRD36C CLDND1 XCL2 SRGN ZFAND2A PIK3R1 DUSP1 ECI2 EMB PRP4K LTB STK17B BTG2 AREG PPP1R15A CCL4 PSAP AKNA TRMO OGT ERBIN IFNG C1QB ELF1 N4BP2L2 CSF1 ID3 SOCS3 RPS10 HERC1 SF3B1 MATK ARHGAP9 DDX17 SMG1 RESF1 PYHIN1 EPAS1 NUCLEOLIN PTMS IQGAP2 HLA-DQB1 RAB8B MEAF6 STT3B MT1X TIMP1 PRF1 DNAJA1 REL DHRS3 CACYBP ATP11B JAK1 PMAIP1 STAT3 TYMP MBNL1 BST2 TTC14 ZNF292 YPEL1 APOE CNOT6L IGFBP2 MT2A MACF1 KRT86 SPP1 RAD21 LCP1 HSPA8 ZBTB16 GPR65 XCL1 HSPA6 S100A6 SLFN13 ATF3 CD8A RUNX3 APOBEC3H ABCB1 MT-ND4L NFKB1 RO60 ANKRD11 LGALS3 RHOB PPP3CA FUS IVNS1ABP RNF125 SAMD3 DYNLL1 IFI16 ZFP36L2 USP47 CKLF CCL5 APOBEC3G ZNRF1 STK17A HSPB1 KLRD1 MSL2 UBC PTPN22 BPTF GNPTAB BHLHE40 ICE1 TXK HLA-DRB1 CXCR6 FNBP1 RNF19A NCAM1 CYCS TNRC6B KLRC2 SLC38A1 VPS13C PRKX SAMD9 CD320 IL32 KMT2C VMP1 SETD2 DNAJC1 PTPRC JPT1 NAP1L4 ORMDL3 RASA2 HSPA1A CD74 XRN1 CTSA GAPDH DOCK10 HSPH1 CD3D ITGA1 KRT81 SYTL3 AKAP5 SAT1 H1-10 MTHFD2 SRSF5 HELZ PDCD4 HSPD1 KLRB1 LAG3 RPS26 SYNGR1 YPEL3 DOCK8 SFRP4 FGR SCGB2A1 ITM2C TSC22D1 TGFB1 BIRC2 SFPQ H1-3 PTPN4 CDK2AP2 HSP90AA1 SEC14L1 H1-4 EIF3G ETS1 GLUL UTRN CD81 FCER1G SOD1 KLF6 NCOR1 BATF ROMO1 CD160 HLA-DPB1 EVL PARP8 MATR3 RBL2 ITGB1 IQGAP1 FTL MAPK1 SLPI AOAH CYTH4 CD96 SON KLRC1
